Paper: PMC8653899
Source: Rummagene, which extracts columns of genes from supplementary tables. Genes are given as human symbols even where the study used another organism, and not in the table's order.

Column: MEC-30-4955-s001.docx-0-Gene_symbol
Caption: and 692 differentially expressed (DE) genes between sympatric ecotypes (Figure 1c, Table 1; Figure **S1**)  Supplementary Material  Click here for additional data file
Genes (22): SOD1 MUTYH HOXC11 EGFR ALDH7A1 ZBTB2 PON1 APOBEC2 PVALB PPRC1 FGF17 TP53 HESX1 GALNT8 SRSF6 BEND3 RNF7 COL11A1 JARID2 PPP4R2 EIF2S2 PTPN4

Column: MEC-30-4955-s001.docx-1-Gene_symbol
Caption: and 692 differentially expressed (DE) genes between sympatric ecotypes (Figure 1c, Table 1; Figure **S1**)  Supplementary Material  Click here for additional data file
Genes (52): HNRNPA1 EIF3A RBM5 U2AF2 SH3BGRL SRSF7 CSNK1A1 AMPD1 TRIB3 NUMBL MUTYH RPS24 RPL21 MYOM1 WWP2 USP2 RTN4 LAMA2 UBAP2 AGL PIGL EIF4H RBM22 PRRC1 MTSS2 NEB ASPH ADIPOR1 NACA TMEM38B IGFN1 CNP CNOT3 ATL2 APPL1 RBM20 DCUN1D5 SH3BGRL2 USP28 GSPT1 MYOZ1 PFKFB4 SERBP1 HERC4 MARCHF6 PALLD PPP1R10 CSDE1 TXNRD1 FTH1 CAD GNA11

Column: MEC-30-4955-s001.docx-6-Gene_symbol
Caption: and 692 differentially expressed (DE) genes between sympatric ecotypes (Figure 1c, Table 1; Figure **S1**)  Supplementary Material  Click here for additional data file
Genes (19): BBIP1 TGM2 TMEM106B DPYSL3 TBC1D10B NEFM HESX1 MRPS27 CHP2 ANKRD24 SORL1 COMTD1 SDHAF4 NEDD8 SLC48A1 TOMM5 SACK1D U2AF2 CCNG2

Column: MEC-30-4955-s001.docx-7-Gene_symbol
Caption: and 692 differentially expressed (DE) genes between sympatric ecotypes (Figure 1c, Table 1; Figure **S1**)  Supplementary Material  Click here for additional data file
Genes (10): CD68 TIMM10 KLHL28 NRIP1 SUPV3L1 GALM AHR MSL3 LIMD1 ARHGAP10
